Gene lists read by software from the paper's tables and supplementary files (Rummagene). Names were converted to human gene symbols, whatever the organism studied; row order is not kept.

Genes (239): ABCC2, ABCC8, ADAMTS9, ALB, ALDH4A1, AMPH, ANLN, APOBEC3B, ARHGAP11A, ASF1B, ASPM, ATAD2, ATP23, AURKB, BIRC5, BLM, BRCA1, BRIP1, BTN1A1, BUB1, BUB1B, C2CD4A, CBR3, CCNA2, CCNB1, CCNB2, CDC20, CDC25C, CDC45, CDC6, CDCA2, CDCA3, CDCA7, CDK1, CDT1, CENPE, CENPF, CENPI, CENPK, CENPL, CENPU, CEP55, CHEK1, CIT, CKAP2L, CKS2, CLSPN, CP, CPB1, CRTAC1, CSN2, CSTA, CXCL13, CYP24A1, CYP4X1, CYP4Z1, DDIAS, DEPDC1, DEPDC1B, DIAPH3, DIO2, DLGAP5, DNA2, DRC8, DSCC1, DTL, DTYMK, E2F1, ECEL1, ECT2, ELOVL6, ERCC6L, EREG, ESCO2, ESPL1, ESRRB, EXO1, EZH2, FAM111B, FANCA, FANCI, FASN, FBLN7, FBXO5, FDCSP, FOXM1, GHR, GINS1, GINS2, GLRA3, H1-3, H1-5, H2AC11, H2AC12, H2AC14, H2AC15, H2AC16, H2AC17, H2AC4, H2AC7, H2BC13, H2BC14, H2BC15, H2BC17, H2BC9, H3C1, H3C10, H3C12, H3C2, H3C3, H3C4, H3C7, H3C8, H4C1, H4C13, H4C6, HELLS, HJURP, HMGCS2, HMMR, HOXB6, HPX, HS6ST2, HSPH1, IGSF9, INPP5J, IQGAP3, JPT1, KBTBD11, KCNT2, KHDC1, KIF11, KIF14, KIF15, KIF18A, KIF20A, KIF23, KIF2C, KIF4A, KIFC1, KNL1, KPNA2, KRT16, KRT80, LMNB1, MATN3, MCM10, MCM2, MCM4, MELK, MEX3A, MKI67, MMP3, MND1, MTFR2, MUC15, MUC4, MUCL1, MYO3A, NCAPG, NCAPH, NDC80, NEIL3, NES, NFE2L3, NKAIN2, NPFFR2, NRM, NUF2, NUSAP1, OR51B4, ORC1, ORC6, PBK, PCK1, PCLAF, PCNA, PI3, PKMYT1, PLK4, PNMT, POC1A, POLE2, POLQ, PRC1, PRR11, PTHLH, PTPRN, PTTG1, RACGAP1, RAD51, RAD54L, RMI2, RNF133, RP1, RRM2, SACK1D, SAMD5, SCGB1D2, SCGB2A1, SERPINA5, SGO1, SKA3, SLC26A3, SLC9B1, SPAG5, SPAG6, SPC25, SRD5A1, SRM, STMN1, STRA6, TCIM, TDRD1, TDRD12, TFCP2L1, TICRR, TK1, TMEM108, TMTC4, TNFSF11, TNFSF15, TOP2A, TPX2, TRIP13, TTK, TYMS, UBE2C, UBE2T, UNG, VASH2, VSNL1, WDHD1, WNT4, XRCC2, ZNF367, ZNF732, ZNF775, ZWINT
Column: bcr3627-S2.xls-Supplemental_Table_4-GENE
Caption: of donation were also included (Table 1). Whole blood obtained from 19 of the **2**  Additional file 2: Table S1Description of data: experimental details, serum estriol concentrations, additional demographics of specimen donors. Table S2. Description of data: total number of sequencing reads and the reads able to be mapped to the human genome (hg 19). Table S3. Description of data: raw read counts of the individual genes. Table S4. Description of the data: differential gene expression luteal versus follicular. Table S5. Description of the data: functional annotation chart. Table S6. Description of the data: list of transcription factors identified by IPA Upstream Analysis. Table S7. Description of the data: luteal phase genes previously identified as FOXM1 target genes. Table S8. Description of the data: functions of a subset (34/47) of the genes involved in mitosis or cytokinesis [76-101]. Table S9. Description of the data: differential gene expression luteal versus hormonal contraception. Table S10. Description of the data: Ki-67 immunohistochemistry. Table S11. Description of the data: comparison of RNA-Seq data with that of Asselin-Labat and colleagues. List of genes identified to have differential expression as a function of ovarian hormones by both this study and that of Asselin-Labat et al.[18]  Click here for file

Genes (21): CDKN2A, E2F1, E2F2, E2F3, FOXM1, FOXO1, GLI1, KDM5B, MYB, MYBL2, MYC, NUPR1, RB1, RBL1, SMARCB1, STAT3, TBX2, TCF3, TLX1, TOB1, TP53
Column: bcr3627-S2.xls-Supplemental_Table_6-GENE

Genes (25): ANLN, AURKB, BIRC5, BRIP1, BUB1B, CCNB1, CCNB2, CDC20, CDC25C, CDCA2, CENPE, CENPF, CHEK1, DTL, HJURP, KIF20A, NUSAP1, PCNA, PRC1, PTTG1, RACGAP1, STMN1, TOP2A, TYMS, UBE2C
Column: bcr3627-S2.xls-Supplemental_Table_7-GENE

Genes (34): ASPM, AURKB, BIRC5, BUB1, BUB1B, CDC20, CENPI, CENPK, CENPL, CEP55, CIT, DIAPH3, DLGAP5, ECT2, ERCC6L, ESPL1, FBXO5, NCAPG, NCAPH, NDC80, NUF2, NUSAP1, PBK, PCLAF, POC1A, PRC1, PTTG1, RACGAP1, SGO1, SKA3, SPAG5, SPC25, STMN1, WDHD1
Column: bcr3627-S2.xls-Supplemental_Table_8-Official_Gene_Symbol

Genes (52): AURKB, BIRC5, BUB1B, CCNB1, CDC20, CDCA3, CENPI, CIT, CLSPN, CP, CSN2, CYP24A1, E2F1, ESRRB, FBLN7, H2AC11, H2AC12, H2AC15, H2AC16, H2AC7, H2BC14, H2BC15, H2BC9, H3C1, H3C7, H4C1, H4C6, HMGCS2, HS6ST2, IGSF9, KIF15, KIF23, KIF2C, KRT80, MCM10, MKI67, MUC15, NCAPH, NDC80, NUSAP1, PBK, PRC1, RRM2, SPAG5, SPC25, SRM, STMN1, TNFSF11, TOP2A, UNG, VSNL1, ZWINT
Column: bcr3627-S2.xls-Supplemental_Table_11-CD29lo_overlap

Genes (36): AURKB, BRCA1, BUB1, BUB1B, CCNB1, CDC25C, CDC6, CDCA8, CDK1, CENPE, CLSPN, E2F1, ECT2, ERCC6L, FANCA, FOXM1, GAPDH, H2AC12, H2AC14, H2AC17, H2BC9, H3C2, HPRT1, KIF20A, KIF23, NCAPG, PCNA, PPIA, RAD51, RRM2, TK1, TLR6, TOX2, TP73, TPX2, TYMS
Column: bcr3627-S1.docx-0-Gene_Symbol
Caption: phase of the menstrual cycle and five in the luteal phase were chosen (Table **1**)  Additional file 1Experimental details of samples used, next-generation whole transcriptome sequencing, data analysis and qPCR validation  Click here for file

Paper: PMC4053088
